Paper: PMC12391449 (part 4 of 4)
Gene lists read by software from the paper's tables and supplementary files (Rummagene). Names were converted to human gene symbols, whatever the organism studied; row order is not kept.

Column: 41467_2025_63498_MOESM5_ESM.xlsx-D1467G_IP_SMI_signif_LFC2-gene_id
Genes (1531): AARS1, ABCA1, ABCA2, ABCC2, ABCC6, ABHD12, ABHD15, ABHD17A, ABHD3, ABL2, ABTB1, ACACA, ACAD9, ACADVL, ACAP3, ACD, ACIN1, ACLY, ACP2, ACSL3, ACSL4, ACTB, ACTG1, ACTN1, ACTN4, ACTR3B, ACVR1B, ADAMTS13, ADAMTSL4, ADCY6, ADCY9, ADGRA3, ADGRL1, ADGRL2, ADIPOR2, ADISSP, ADM2, ADNP, ADPGK, ADRM1, AFDN, AGFG2, AGPAT2, AGPAT3, AGRN, AGT, AHCY, AHDC1, AIG1, AKAP1, AKAP13, AKAP8L, AKR1A1, AKT2, ALCAM, ALDH4A1, ALG12, ALG3, AMBRA1, AMD1, AMN, ANAPC2, ANGEL2, ANKLE2, ANKMY1, ANKRD11, ANKRD13D, ANKRD17, ANKRD28, ANKRD52, ANO6, ANP32B, ANPEP, AP1B1, AP3D1, AP5B1, APEX1, APH1A, APLP2, APP, APRT, ARF1, ARFGAP1, ARFGEF1, ARFRP1, ARHGAP26, ARHGAP35, ARHGAP5, ARHGDIA, ARHGEF1, ARHGEF10L, ARHGEF2, ARHGEF40, ARID1A, ARID1B, ARID3A, ARIH1, ARPC5L, ARSA, ARVCF, ASAP1, ASPNAT, ATAD2, ATAD3A, ATAD3B, ATG14, ATG4B, ATL3, ATN1, ATP11A, ATP13A1, ATP13A3, ATP1A1, ATP1B1, ATP1B3, ATP2A2, ATP2B1, ATP2B2, ATP2C1, ATP5F1B, ATP5F1E, ATP5MC2, ATP6AP1, ATP6AP2, ATP6V0A1, ATP6V0B, ATP7B, ATP8B2, ATP9A, ATRX, ATXN1, ATXN2, ATXN2L, ATXN7L3, AURKAIP1, AZIN1, B2M, B3GALT6, B4GALT1, B4GALT2, BAG6, BAIAP2L1, BAZ2A, BCAM, BCAR1, BCL2L1, BCL3, BCL9L, BCS1L, BEND3, BID, BLTP2, BLTP3B, BMF, BMP2, BRAF, BRAT1, BRD1, BRD3, BRD4, BRI3, BRMS1, BRPF1, BRPF3, BRWD1, BSG, BTBD3, BTG1, C11orf24, C19orf25, C1QTNF6, C1RL, C1orf159, C2orf72, C3, C6orf62, CA5A, CACFD1, CALM3, CAMK2N1, CAMKK2, CAMSAP1, CANT1, CANX, CAPN1, CAPN12, CAPN15, CAPNS1, CARHSP1, CASP2, CASZ1, CBX3, CBX5, CCDC61, CCDC97, CCN2, CCNC, CCND1, CCS, CCT3, CD151, CD164, CD24, CD276, CD7, CDC25A, CDC34, CDC37, CDC42BPA, CDC42BPB, CDC42EP1, CDC50A, CDIPT, CDK10, CDK4, CDS2, CDV3, CEBPA, CECR2, CELF1, CELSR1, CELSR2, CEMIP2, CENPB, CENPF, CENPT, CENPX, CEP104, CEP170B, CEP192, CEP72, CERS2, CFL1, CHAF1A, CHCHD10, CHD7, CHD8, CHKA, CHLSN, CHMP1A, CHPF, CHPF2, CHST13, CHTF18, CIB1, CIC, CKB, CLCN2, CLCN7, CLDN1, CLIC1, CLIC4, CLIP1, CLK2, CLP1, CLPTM1, CLPTM1L, CLSTN1, CLSTN3, CLTA, CMPK1, CMTM8, CNIH1, CNOT12, COA1, COCH, COL18A1, COL27A1, COL2A1, COLGALT1, COPA, COPE, CORO1B, COX5A, CPLX1, CPNE1, CPSF1, CPSF6, CPSF7, CREB3L2, CSF3R, CSK, CSNK1A1, CSNK1D, CSNK1G2, CSTPP1, CTBP1, CTDSP2, CTDSPL2, CTNNB1, CTNNBIP1, CTSA, CTSC, CTSZ, CTTN, CUL2, CXCL16, CXXC5, CYB561A3, CYBA, CYBC1, CYP26B1, CYP4F12, CYP51A1, D2HGDH, DAD1, DAG1, DAPK1, DAZAP1, DBN1, DBNL, DCAF10, DCBLD2, DCUN1D1, DDOST, DDRGK1, DDX17, DDX24, DDX39A, DDX54, DENND10, DENND1A, DENND2A, DENND4B, DENND5A, DESI1, DGAT2, DGCR2, DGCR8, DGKQ, DHCR24, DHFR, DHRS7, DHX30, DIAPH1, DIDO1, DIPK1B, DKK1, DLAT, DLG5, DMWD, DNAAF5, DNAJC22, DNAJC5, DNAJC9, DNM1, DNM2, DNMT1, DNMT3A, DOCK6, DOHH, DOLPP1, DOT1L, DRG2, DST, DUS1L, DUSP16, DUSP5, DUSP6, DUSP8, DUSP9, DVL1, DVL3, DXO, DYNC1H1, DYNC2I2, E2F1, E2F4, EBPL, ECH1, ECHDC2, EDEM1, EDF1, EEF1B2, EEF1D, EFCAB14, EFNA1, EGFR, EHBP1, EHD4, EHMT1, EIF2D, EIF3A, EIF3B, EIF3G, EIF3L, EIF4G1, EIF4G2, EIF4G3, ELAC2, ELF1, ELFN1, ELL, EMC3, EME2, EML3, ENO1, ENTPD4, ENTPD5, ENTR1, ENTREP3, EPG5, EPHB4, EPN1, EPPK1, EPS15, EPS8L2, EPS8L3, ERBB2, ERBB3, ERCC1, ERCC2, ERGIC1, ERO1A, ERRFI1, ESYT1, EWSR1, EXOC3L4, EXOC7, EZR, F12, F2, F7, FADD, FADS1, FADS3, FAM117A, FAM171A2, FAM193B, FAM219A, FAM222B, FAM50A, FANCA, FANCG, FARP1, FASN, FASTK, FAU, FBLN1, FBRS, FBRSL1, FBXL14, FBXL18, FBXL6, FBXO11, FBXO31, FBXO34, FBXO46, FBXW5, FCGRT, FDFT1, FDPS, FGA, FGF12, FGFR3, FGFR4, FGFRL1, FGL1, FHIP2B, FIGNL2, FIS1, FLNA, FNDC3B, FOXK1, FOXK2, FOXM1, FOXP4, FRAT2, FSCN1, FST, FTCD, FUBP3, FUOM, FURIN, FYCO1, FZD5, G2E3, G3BP1, GAA, GAK, GALNS, GANAB, GAPDH, GATA4, GATD1, GBA2, GCLM, GCN1, GDI2, GGCX, GGT7, GID8, GIGYF1, GLRX3, GLS, GLUL, GLYCTK, GMPPA, GMPPB, GNA11, GNA12, GNAI2, GNAQ, GNAS, GNB1, GNS, GOLGA4, GPAA1, GPC3, GPC6, GPR107, GPS1, GPX4, GRAMD1A, GRIA3, GRINA, GRK2, GRSF1, GSDMD, GSE1, GTPBP2, GTSE1, GULP1, GUSB, H1-0, H1-10, H1-4, H2AX, H6PD, HCFC1, HDAC2, HDAC5, HDAC6, HDGF, HDLBP, HECTD1, HECTD4, HEG1, HELZ2, HERC2, HERC4, HES4, HES6, HGFAC, HGS, HINT1, HIPK2, HM13, HMGA2, HMGCS1, HMGN1, HMGN2, HNF4A, HNRNPA0, HNRNPA3, HNRNPAB, HNRNPDL, HNRNPF, HNRNPK, HNRNPM, HNRNPU, HNRNPUL1, HOXA3, HP1BP3, HPN, HS2ST1, HS3ST3B1, HS6ST1, HS6ST2, HSF1, HSP90B1, HSPA5, HSPG2, HTT, HUS1, HUWE1, HYOU1, ICMT, ID1, IFFO1, IFRD2, IGF1R, IGF2, IGF2BP1, IGF2BP2, IGF2BP3, IGF2R, ILF3, IMPDH1, INAFM2, INF2, ING5, INHBE, INPP5E, INPPL1, INSIG1, INSR, INTS1, INTS11, INTS6, IPO7, IPO9, IQGAP3, IQSEC1, IRAK1, IRF2BP2, IRF2BPL, IRS1, ISCA1, ITGA5, ITGAV, ITGB1, ITGB5, ITIH2, ITM2C, IVNS1ABP, JAG1, JAGN1, JOSD1, JUN, JUND, KBTBD2, KCNJ8, KCTD17, KDELR1, KDM2A, KDM2B, KDM4B, KDM5C, KDM6A, KHSRP, KIAA0232, KIAA0930, KIAA1671, KIF12, KIF18B, KIF1C, KIF21A, KLC1, KLF13, KLF16, KLF6, KLHDC3, KLHL17, KLHL22, KMT2D, KMT5B, KPNA4, KRT18, KXD1, LAMA5, LAMB1, LAMC1, LAMP1, LARGE1, LARP1, LARP4B, LAS1L, LATS2, LDLR, LEMD2, LENG8, LETM1, LGR4, LHFPL2, LIPC, LLGL2, LMAN1, LMBR1, LMF2, LMNA, LMNB1, LMNB2, LMTK2, LOC102724594, LONP1, LOX, LPCAT3, LPIN2, LRCH3, LRP1, LRP10, LRP3, LRP5, LRP8, LRPAP1, LRRC14, LSS, LTB4R2, LTBP1, LTBP3, LTO1, LZTS3, MACF1, MACROD1, MAFK, MAML3, MAN2A1, MAN2A2, MAN2C1, MAP2K2, MAP2K7, MAP3K11, MAP4, MAPK1, MAPK12, MAPK1IP1L, MAPK8IP3, MAPKBP1, MARCHF7, MARCKS, MARCKSL1, MARVELD1, MASP1, MAT2A, MAZ, MBD3, MBNL3, MBOAT7, MCM4, MCM5, MCM7, MCRIP2, MDN1, MED22, MED29, MEGF8, MEGF9, MEIS2, MEN1, MET, MEX3A, MEX3D, MFAP2, MFHAS1, MFSD12, MGAT1, MGAT4B, MGAT5, MGLL, MIA2, MICAL3, MICALL2, MID1IP1, MIDN, MIER1, MINK1, MKI67, MKNK2, MKRN1, MLLT1, MLST8, MLXIPL, MMP15, MMP16, MNT, MOGS, MORC2, MORN1, MOV10, MRFAP1, MROH1, MRPS16, MRPS34, MTA1, MTA2, MTCL2, MTHFD1L, MTMR3, MTSS2, MVD, MVK, MXD3, MXD4, MYBBP1A, MYBL2, MYCBP2, MYH9, MYO18A, MYO18B, MYO1C, MYRF, MZT2B, NACC1, NADK, NADK2, NADSYN1, NAP1L4, NCLN, NCOA2, NCOA5, NCOR2, NDOR1, NDST1, NDUFB7, NDUFB9, NDUFS3, NDUFV1, NECAB3, NECTIN2, NECTIN3, NES, NETO2, NEU1, NF2, NFATC2IP, NFE2L1, NFE2L2, NFKBIZ, NHERF1, NHSL1, NHSL3, NIBAN2, NICOL1, NID1, NINL, NIPSNAP1, NISCH, NKTR, NLE1, NLGN2, NLRP1, NME3, NME4, NOC2L, NOL4L, NONO, NOP14, NOSTRIN, NOTCH1, NOTCH3, NOVA1, NPC1, NPC1L1, NPLOC4, NPR2, NPRL2, NPTN, NR2F1, NR2F2, NR2F6, NR6A1, NRF1, NSD2, NSMF, NT5DC2, NUBP2, NUCB1, NUCKS1, NUDCD3, NUFIP2, NUP210, NUS1, OAF, OBSL1, ODC1, OGA, OGFR, ONECUT1, ONECUT2, OPLAH, ORMDL3, OSTM1, OTUB1, OTUD5, P3H1, PABPC1, PABPC4, PACS1, PAH, PAIP1, PAK4, PALM2AKAP2, PALS2, PAQR9, PARD3, PATZ1, PC, PCDHB5, PCED1A, PCF11, PCGF2, PCGF3, PCMT1, PCNP, PCNT, PCNX3, PCSK6, PCSK9, PCYT2, PDE3A, PDE3B, PDE8A, PDIA3, PDIA4, PDIA5, PDLIM7, PDXK, PDZD8, PEG10, PERP, PEX16, PFKL, PFN1, PFN2, PGAP6, PGF, PGM3, PGP, PHB2, PHETA1, PHKA2, PHRF1, PHYKPL, PICALM, PIEZO1, PIF1, PIK3C2B, PIM3, PIN1, PIP5K1C, PITPNM1, PKD1, PKM, PKMYT1, PKNOX1, PKP4, PLA2G7, PLAAT3, PLAGL2, PLBD2, PLCB1, PLCG1, PLD3, PLEC, PLEKHA1, PLEKHJ1, PLEKHM2, PLOD1, PLOD2, PLOD3, PLPP5, PLXNA1, PLXNB1, PLXNB2, PLXND1, PMPCB, PNKP, PNRC1, PODXL2, POFUT1, POFUT2, POLDIP2, POLE, POLG, POLL, POLR2A, POLR2E, POLR2H, POLR3H, POLRMT, POM121, POM121C, POR, PPA1, PPARG, PPAT, PPDPF, PPFIA1, PPIA, PPM1A, PPM1G, PPM1L, PPP1R12C, PPP1R15B, PPP1R9B, PPP2CB, PPP3CA, PPP4R1, PPP4R3A, PPP6R1, PPP6R2, PPRC1, PRAG1, PRDM10, PRDX5, PRDX6, PRELID3A, PRKCSH, PRKDC, PRMT1, PROCA1, PROS1, PROSER3, PRPF19, PRPF38B, PRR12, PRRC2A, PRRC2B, PSAP, PTBP1, PTDSS2, PTK2, PTMA, PTMS, PTOV1, PTPN2, PTPN23, PTPRF, PTPRK, PTTG1IP, PUF60, PVR, PWWP2A, PYCR1, PYCR3, PYGB, QPRT, QSOX2, QTRT1, R3HDM4, RAB11B, RAB11FIP3, RAB11FIP5, RAB12, RAB1B, RAB7A, RABL6, RAC1, RACK1, RAD21, RAD51C, RAD9A, RAF1, RAI1, RALBP1, RALGAPA2, RAN, RANBP1, RANBP3, RANGAP1, RAP1B, RAPGEF1, RBBP6, RBBP7, RBCK1, RBM15B, RBM19, RBM26, RBM33, RBM39, RBP4, RCE1, RDX, RECQL4, REEP3, REEP4, REEP6, RER1, RERE, RETREG3, REV3L, REX1BD, REXO1, RGS12, RHBDD2, RHBDD3, RHOT2, RNF10, RNF126, RNF145, RNF215, RNF220, RNF26, RNF38, RNF44, RNPS1, ROBO1, RPAP1, RPL10, RPL12, RPL13, RPL18, RPL28, RPL29, RPL35, RPL35A, RPL5, RPL8, RPLP2, RPN1, RPN2, RPS12, RPS14, RPS16, RPS19, RPS21, RPS23, RPS6KA3, RPS8, RPS9, RRAS2, RRBP1, RREB1, RTL8C, RTN3, RTN4, RUFY3, RUSF1, RXRA, SACK1H, SAMD11, SAPCD2, SARDH, SBF1, SBNO2, SCAF1, SCAF4, SCAMP2, SCAMP3, SCAMP4, SCAP, SCARA3, SCARB1, SCARB2, SCMH1, SCRIB, SDAD1, SDC1, SDC4, SDF4, SEC13, SEC16A, SEC24A, SEC24C, SEC61A1, SEC61B, SEC63, SEL1L3, SELENOM, SELENOO, SEMA3F, SEMA4C, SEMA4G, SEMA6B, SEPHS1, SEPTIN9, SERBP1, SERF2, SERINC5, SERPINF2, SERPING1, SERPINH1, SESTD1, SET, SETD2, SETD5, SETD6, SF1, SF3A2, SF3B2, SFI1, SFXN5, SGTA, SH3BP2, SH3GL1, SH3GLB2, SH3PXD2A, SH3TC1, SHANK2, SHANK3, SHC2, SHISA5, SHMT2, SHROOM1, SIGMAR1, SIL1, SIN3B, SINHCAF, SIPA1L3, SIX4, SIX5, SKI, SLBP, SLC12A7, SLC17A9, SLC19A1, SLC1A5, SLC20A2, SLC22A23, SLC22A31, SLC23A2, SLC25A1, SLC25A39, SLC25A5, SLC26A1, SLC26A6, SLC29A2, SLC29A4, SLC2A4RG, SLC2A6, SLC2A8, SLC30A10, SLC35A2, SLC35E2B, SLC35F5, SLC35H1, SLC38A10, SLC38A2, SLC38A3, SLC39A10, SLC39A7, SLC3A2, SLC43A1, SLC44A1, SLC44A2, SLC45A4, SLC46A1, SLC47A1, SLC4A2, SLC4A7, SLC66A2, SLC6A11, SLC6A6, SLC75A1, SLC7A1, SLC7A5, SLC9D1, SLX9, SMAD6, SMAD7, SMARCB1, SMARCC1, SMARCD3, SMC1A, SMC4, SMCHD1, SMG5, SMIM13, SMO, SMPD4, SND1, SNORC, SNRNP70, SNRPA, SNRPD2, SNX13, SNX8, SOBP, SON, SORBS3, SORCS2, SOS2, SOX12, SOX13, SOX4, SOX5, SOX9, SP8, SPAG9, SPATA20, SPATS2L, SPC24, SPG7, SPHK1, SPON2, SPPL2B, SPPL3, SPRY4, SPTAN1, SPTBN1, SPTBN2, SQLE, SQSTM1, SREBF1, SREBF2, SRPK1, SRRM2, SRRT, SRSF11, SRSF4, SRSF5, SRSF6, SSH3, SSR2, SSR4, SSU72, ST3GAL2, ST7L, STAP2, STARD7, STAT6, STAU1, STK11, STK24, STK32C, STK35, STRN3, STT3A, SUGP1, SUGP2, SUMF2, SUN2, SUPT5H, SURF4, SYNJ2, TACC1, TACC3, TAF1C, TAF4, TAFAZZIN, TANGO2, TAOK1, TAOK2, TAPBP, TASOR2, TBC1D10B, TBC1D16, TBCD, TBL1XR1, TCF20, TCF25, TCF3, TCF7L2, TCIRG1, TCP1, TECR, TFDP1, TGFB1, TGFBI, TGFBR2, TGIF2, THBS4, THOP1, THRB, TIAL1, TIMM17B, TIMM44, TLE1, TLK1, TLNRD1, TMBIM1, TMBIM6, TMC6, TMED3, TMED5, TMED9, TMEM109, TMEM115, TMEM123, TMEM127, TMEM129, TMEM132A, TMEM134, TMEM161A, TMEM184A, TMEM184B, TMEM214, TMEM248, TMEM250, TMEM259, TMEM63A, TMEM86B, TMEM9, TMPO, TMUB1, TNFRSF12A, TNFRSF1A, TNFRSF21, TNIP2, TNK2, TNPO2, TNRC18, TNRC6A, TNS3, TOMM40, TONSL, TOP2B, TOP3B, TOR1A, TOR4A, TPCN1, TPCN2, TPD52L2, TPM2, TPRA1, TPT1, TRA2A, TRABD, TRAF4, TRAF7, TRAM1, TRAP1, TRAPPC14, TRIB3, TRIM11, TRIM28, TRIM4, TRIM71, TRIM8, TRIO, TROAP, TRPC4AP, TSC2, TSC22D2, TSG101, TSPAN13, TSPAN14, TSPAN4, TSR3, TST, TTC21B, TTC3, TTR, TTYH3, TUBB, TUBGCP2, TUBGCP6, TUFM, TUG1, TULP4, TXNL4A, TYK2, U2AF2, UBA1, UBA52, UBAC2, UBB, UBE2D3, UBE2I, UBE2O, UBE2R2, UBE3C, UBP1, UBR4, UCHL1, UCKL1, UCP2, UGGT1, UHRF1, ULK1, UNC93B1, UNKL, UPF1, USP22, USP3, USP36, UTRN, UVSSA, UXS1, VAV2, VEGFA, VHL, VKORC1L1, VPS13A, VPS37A, VPS37C, VPS54, VWA1, VWCE, WAC, WASL, WBP1L, WDFY3, WDR26, WDR4, WDR5, WDR59, WDR6, WDR82, WFS1, WNK1, WNK2, WWP1, XPO1, XPO6, XRCC3, XXYLT1, YAF2, YIF1A, YIF1B, YIPF2, YIPF3, YTHDC1, YWHAB, YWHAE, YWHAG, YWHAZ, YY1, ZBED4, ZBTB45, ZBTB5, ZBTB7A, ZC3H3, ZC3H4, ZCCHC14, ZDHHC20, ZDHHC8, ZDHHC9, ZFAND5, ZFHX3, ZFP36L2, ZFTA, ZFTRAF1, ZFX, ZHX2, ZKSCAN1, ZMIZ1, ZMIZ2, ZMYND8, ZNF202, ZNF282, ZNF3, ZNF316, ZNF320, ZNF444, ZNF516, ZNF579, ZNF598, ZNF627, ZNF644, ZNF668, ZNF680, ZNF703, ZNF787, ZNF789, ZNF865, ZNF91, ZNRF3, ZXDC, ZYX

Column: 41467_2025_63498_MOESM5_ESM.xlsx-DiffPeaks_WT_D1467G_signif-gene_name
Genes (725): AARS1, ABHD12, ABHD15, ABL1, ABL2, ACAP3, ACSL3, ACSL4, ACTB, ACTN4, ACTR1A, ADCK5, ADCY9, ADGRL1, ADI1, ADM, AFDN, AGPAT2, AHCTF1, AHDC1, AJUBA, AKAP8L, AKAP9, AKIRIN2, AKT2, ALCAM, AMOTL2, AMPD2, ANAPC2, ANKMY1, ANKRD11, ANKRD52, ANO10, ANO9, AOPEP, AP2A1, AP2A2, AP5B1, AP5Z1, APH1A, ARFGAP1, ARFRP1, ARHGAP35, ARHGAP5, ARHGDIA, ARHGEF7, ARID1A, ARID3A, ARSB, ARVCF, ASAH1, ASGR1, ASPNAT, ATAD3B, ATG4B, ATP11A, ATP11B, ATP13A1, ATP2B2, ATP5MC3, ATXN2, ATXN2L, ATXN7L3B, B4GALT5, BAG6, BAHCC1, BAMBI, BAZ1B, BCAM, BCAP31, BCAR1, BCL2L1, BCL3, BCL9L, BCR, BICC1, BMP2, BRD1, BRD4, C1orf35, C3, CACFD1, CAMK2N1, CAPN15, CAPZB, CARD10, CARHSP1, CBX3, CCNG2, CCNL2, CCS, CCT3, CD320, CDC42BPB, CDC42EP1, CDK17, CDK5RAP2, CELSR1, CENPB, CEP72, CERS2, CHLSN, CHPF2, CIZ1, CKB, CLCN7, CLDN1, CLIC1, CLINT1, CLK2, CLPTM1, CLSTN1, CMTM8, COL27A1, COLGALT1, COPE, COPS7B, CPSF4, CPSF7, CREB3L2, CREBBP, CRIM1, CRTC1, CSAD, CSK, CSNK1D, CTBP1, CTC1, CTDSP1, CTPS2, CTSA, CTSB, CTTN, CUX1, CYBA, D2HGDH, DAZAP1, DCBLD2, DCUN1D4, DDAH2, DDX17, DDX31, DEF8, DENND4B, DGCR2, DHRS3, DHX15, DIAPH1, DIDO1, DIPK1B, DLG5, DMWD, DNAAF5, DNAJB9, DNAJC1, DNM1, DNM2, DPAGT1, DPP7, DUSP5, DUSP8, DVL1, DYNLL2, E2F1, ECE1, ECI1, EEF1D, EGFR, EHMT1, EIF1, EIF3A, EIF3B, EIF4EBP1, EIF4EBP2, EIF4G3, EIF5A, ELOVL1, EME2, ENTPD5, ENTR1, ENTREP3, EPHB4, EPN1, EPPK1, EPS8L2, ERCC2, ERO1A, ERP29, ESYT1, EWSR1, EXOC3L4, EXT1, FADS1, FAM107B, FAM171A1, FAM174C, FAM193B, FAM219B, FAM234A, FASN, FBRSL1, FBXL18, FBXL19, FBXO46, FBXW5, FIGNL2, FMNL2, FNDC3B, FOXK1, FURIN, FZD4, FZD5, FZR1, GAK, GAMT, GARRE1, GAS2L1, GATA2, GBF1, GIGYF1, GNA12, GNAS, GNL3L, GOLIM4, GPAT4, GPC3, GPRC5C, GRK2, GRSF1, GSE1, GUK1, GYG1, H6PD, HCFC1, HDAC5, HDLBP, HECTD1, HEG1, HELZ, HELZ2, HES4, HGD, HGS, HIPK2, HMGA2, HMGB2, HNF4A, HNRNPA2B1, HNRNPC, HNRNPH3, HPN, HSF4, HSP90AA1, HSPB1, HSPG2, HYOU1, IGF1R, IGF2BP1, IGF2BP2, IKBKG, IMMP2L, INO80, INPPL1, INTS11, INTS6, IQGAP3, IQSEC1, IRAK1, IRF2BP2, IRS1, IRS2, ITCH, ITGAV, ITGB5, ITM2C, IVNS1ABP, JAG1, JMJD8, JUN, JUND, KANSL1, KDELR1, KDM2A, KDM6B, KEAP1, KIAA0232, KIF13B, KIF5B, KLF13, KLHDC4, KMT2B, KMT2D, LAMA5, LAMTOR1, LAPTM4B, LCOR, LDLR, LEPROTL1, LETM1, LMF2, LMNA, LMTK2, LONP1, LPGAT1, LPIN2, LRP1, LRP3, LRP5, LRRC14, LSS, LTO1, LZTS3, MACROD1, MAEA, MAFK, MAN1A1, MAN1B1, MAN2A1, MAN2A2, MAP2K2, MAP4, MAPK12, MARCHF3, MARCKS, MASP1, MBD3, MBD6, MBOAT7, MDK, MED15, MED16, MED24, MED28, MEGF8, MET, METTL26, MEX3D, MFHAS1, MGAT1, MGAT4B, MGMT, MGRN1, MGST1, MICAL3, MICALL2, MIDEAS, MLF2, MLLT1, MLXIPL, MMP15, MORC2, MPST, MRFAP1, MROH1, MRPS34, MSANTD2, MSL1, MTA1, MTSS2, MVD, MYADM, MYBBP1A, MYO1B, MYO9B, MYRF, MZF1, NACC2, NADK, NAPRT, NAT14, NBEAL2, NCLN, NCOA2, NDST1, NECTIN2, NECTIN3, NEMP1, NES, NFATC2, NFE2L1, NFE2L2, NFE2L3, NHSL1, NID1, NINL, NOMO1, NONO, NOP53, NPLOC4, NPM1, NR2F6, NRIP1, NSD2, NT5DC2, NUFIP2, OBSL1, ONECUT1, ONECUT2, OPLAH, OSBP, OTUB1, OXER1, PABIR2, PACS1, PACSIN2, PAFAH1B2, PALS2, PAQR9, PARD3, PBX2, PC, PCBP2, PCED1A, PCSK6, PCSK9, PCYT2, PDIA5, PDLIM7, PDXK, PDZD8, PFKL, PGAP6, PHC2, PHETA1, PHLPP1, PHPT1, PICALM, PIEZO1, PITPNM1, PKD1, PKM, PKN3, PLD1, PLD3, PLEC, PLEKHA1, PLEKHA6, PLEKHA7, PLEKHG2, PLOD3, PLTP, PLXNA1, PLXNA3, PLXNB1, PLXNB2, PLXND1, POGZ, POLG, POLR2E, POLR2H, POLR3H, POLRMT, POM121, POR, POU2AF3, PPP1R12C, PPP1R16A, PPP1R2, PPP4R3A, PPP5C, PPP6R1, PPP6R2, PRDM16, PRKAA1, PRKCSH, PRKD2, PRKDC, PRMT2IP, PROSER1, PROX1, PRRC2A, PRRC2B, PRTFDC1, PSMA7, PTBP1, PTMS, PTOV1, PTPRF, PVR, PYCR1, QPRT, QSOX2, RAB3D, RAB40C, RABL6, RAI1, RANGAP1, RAP1A, RAP2B, RAPGEF1, RASSF3, RBCK1, RBM3, RBPMS, RCC2, RDH10, RERE, REXO1, RHBDD3, RHBDF1, RHOF, RIPK4, RNF187, RNF38, RNF44, ROCK1, RPE, RPL10, RPLP0, RPLP2, RPN1, RPS11, RPS4X, RPS6KA3, RPTOR, RRBP1, RREB1, RTKN, RTN4RL1, RUSF1, RXRA, SACK1G, SACK1H, SAMM50, SARAF, SBF1, SCAF1, SCAF4, SCAF8, SCAMP3, SCAMP4, SCARB1, SCRIB, SDC1, SDC3, SEC61A1, SEL1L3, SELENON, SELENOO, SEMA6B, SEPHS2, SEPTIN9, SERINC1, SERINC2, SERPINA5, SERPINE2, SF1, SGTA, SH3GL1, SH3PXD2A, SH3TC1, SHANK2, SHANK3, SHC1, SHC2, SHMT2, SHROOM1, SIGMAR1, SIN3B, SIPA1L3, SKI, SLC12A7, SLC15A4, SLC17A9, SLC18B1, SLC1A5, SLC22A23, SLC25A42, SLC26A1, SLC26A6, SLC29A1, SLC29A2, SLC2A4RG, SLC2A6, SLC35B2, SLC35H1, SLC38A1, SLC38A10, SLC38A2, SLC38A3, SLC39A10, SLC39A14, SLC43A1, SLC46A1, SLC4A2, SLC75A1, SLC7A10, SLC7A5, SMAD5, SMAD6, SMAD7, SMO, SMTN, SNAPC4, SND1, SNRPB, SORCS2, SOX9, SPACA6, SPC24, SPG7, SPON2, SPPL2B, SPTAN1, SPTBN1, SPTBN2, SQLE, SQSTM1, SREBF1, SREBF2, SRRM2, SRSF11, SSBP3, SSBP4, SSH3, SSU72, ST3GAL2, STAU1, STK11, STK25, STK32C, STRN3, STRN4, STX10, SUN1, SUPT20H, SYNJ2, SYT7, TACC3, TAGLN2, TALDO1, TAPBP, TARS1, TBC1D16, TBC1D9, TBCD, TCF25, TCF3, TCIRG1, TEAD2, TENT4A, TFE3, TGFBR2, TGOLN2, THBS1, TIAL1, TICRR, TIMM44, TJAP1, TLE5, TLN1, TLNRD1, TMED5, TMEM127, TMEM175, TMEM176B, TMEM184B, TMEM259, TMEM9, TNFRSF10D, TNFRSF12A, TNFRSF21, TNPO2, TNRC18, TOB2, TOLLIP, TOP3B, TOR4A, TPM2, TPM4, TRAPPC6A, TRIM65, TRIM71, TRMT2A, TRNP1, TSHZ2, TSKU, TTF2, TUBGCP2, TUBGCP6, TUG1, TXNRD2, TYK2, UBA3, UBALD1, UBN2, UBR4, UBR5, UCKL1, ULK1, UNKL, UPF1, UQCC1, USP19, USP22, VASP, VAT1, VAV2, VCP, VEGFA, VWCE, WDR13, WDR26, WDR33, WDR4, WDR6, WNK1, WNK2, WSB1, XAB2, ZBTB46, ZBTB7A, ZBTB7B, ZC3H7B, ZCCHC14, ZFTA, ZFX, ZIC1, ZMIZ1, ZNF516, ZNF519, ZNF598, ZNF787, ZNF865, ZYX

Column: 41467_2025_63498_MOESM5_ESM.xlsx-DiffPeaks_WT_D1467G_signif-gene_id
Genes (724): AARS1, ABHD12, ABHD15, ABL1, ABL2, ACAP3, ACSL3, ACSL4, ACTB, ACTN4, ACTR1A, ADCK5, ADCY9, ADGRL1, ADI1, ADM, AFDN, AGPAT2, AHCTF1, AHDC1, AJUBA, AKAP8L, AKAP9, AKIRIN2, AKT2, ALCAM, AMOTL2, AMPD2, ANAPC2, ANKMY1, ANKRD11, ANKRD52, ANO10, ANO9, AOPEP, AP2A1, AP2A2, AP5B1, AP5Z1, APH1A, ARFGAP1, ARFRP1, ARHGAP35, ARHGAP5, ARHGDIA, ARHGEF7, ARID1A, ARID3A, ARSB, ARVCF, ASAH1, ASGR1, ASPNAT, ATAD3B, ATG4B, ATP11A, ATP11B, ATP13A1, ATP2B2, ATP5MC3, ATXN2, ATXN2L, ATXN7L3B, B4GALT5, BAG6, BAHCC1, BAMBI, BAZ1B, BCAM, BCAP31, BCAR1, BCL2L1, BCL3, BCL9L, BCR, BICC1, BMP2, BRD1, BRD4, C1orf35, C3, CACFD1, CAMK2N1, CAPN15, CAPZB, CARD10, CARHSP1, CBX3, CCNG2, CCNL2, CCS, CCT3, CD320, CDC42BPB, CDC42EP1, CDK17, CDK5RAP2, CELSR1, CENPB, CEP72, CERS2, CHLSN, CHPF2, CIZ1, CKB, CLCN7, CLDN1, CLIC1, CLINT1, CLK2, CLPTM1, CLSTN1, CMTM8, COL27A1, COLGALT1, COPE, COPS7B, CPSF4, CPSF7, CREB3L2, CREBBP, CRIM1, CRTC1, CSAD, CSK, CSNK1D, CTBP1, CTC1, CTDSP1, CTPS2, CTSA, CTSB, CTTN, CUX1, CYBA, D2HGDH, DAZAP1, DCBLD2, DCUN1D4, DDAH2, DDX17, DDX31, DEF8, DENND4B, DGCR2, DHRS3, DHX15, DIAPH1, DIDO1, DIPK1B, DLG5, DMWD, DNAAF5, DNAJB9, DNAJC1, DNM1, DNM2, DPAGT1, DPP7, DUSP5, DUSP8, DVL1, DYNLL2, E2F1, ECE1, ECI1, EEF1D, EGFR, EHMT1, EIF1, EIF3A, EIF3B, EIF4EBP1, EIF4EBP2, EIF4G3, EIF5A, ELOVL1, EME2, ENTPD5, ENTR1, ENTREP3, EPHB4, EPN1, EPPK1, EPS8L2, ERCC2, ERO1A, ERP29, ESYT1, EWSR1, EXOC3L4, EXT1, FADS1, FAM107B, FAM171A1, FAM193B, FAM219B, FAM234A, FASN, FBRSL1, FBXL18, FBXL19, FBXO46, FBXW5, FIGNL2, FMNL2, FNDC3B, FOXK1, FURIN, FZD4, FZD5, FZR1, GAK, GAMT, GARRE1, GAS2L1, GATA2, GBF1, GIGYF1, GNA12, GNAS, GNL3L, GOLIM4, GPAT4, GPC3, GPRC5C, GRK2, GRSF1, GSE1, GUK1, GYG1, H6PD, HCFC1, HDAC5, HDLBP, HECTD1, HEG1, HELZ, HELZ2, HES4, HGD, HGS, HIPK2, HMGA2, HMGB2, HNF4A, HNRNPA2B1, HNRNPC, HNRNPH3, HPN, HSF4, HSP90AA1, HSPB1, HSPG2, HYOU1, IGF1R, IGF2BP1, IGF2BP2, IKBKG, IMMP2L, INO80, INPPL1, INTS11, INTS6, IQGAP3, IQSEC1, IRAK1, IRF2BP2, IRS1, IRS2, ITCH, ITGAV, ITGB5, ITM2C, IVNS1ABP, JAG1, JMJD8, JUN, JUND, KANSL1, KDELR1, KDM2A, KDM6B, KEAP1, KIAA0232, KIF13B, KIF5B, KLF13, KLHDC4, KMT2B, KMT2D, LAMA5, LAMTOR1, LAPTM4B, LCOR, LDLR, LEPROTL1, LETM1, LMF2, LMNA, LMTK2, LONP1, LPGAT1, LPIN2, LRP1, LRP3, LRP5, LRRC14, LSS, LTO1, LZTS3, MACROD1, MAEA, MAFK, MAN1A1, MAN1B1, MAN2A1, MAN2A2, MAP2K2, MAP4, MAPK12, MARCHF3, MARCKS, MASP1, MBD3, MBD6, MBOAT7, MDK, MED15, MED16, MED24, MED28, MEGF8, MET, METTL26, MEX3D, MFHAS1, MGAT1, MGAT4B, MGMT, MGRN1, MGST1, MICAL3, MICALL2, MIDEAS, MLF2, MLLT1, MLXIPL, MMP15, MORC2, MPST, MRFAP1, MROH1, MRPS34, MSANTD2, MSL1, MTA1, MTSS2, MVD, MYADM, MYBBP1A, MYO1B, MYO9B, MYRF, MZF1, NACC2, NADK, NAPRT, NAT14, NBEAL2, NCLN, NCOA2, NDST1, NECTIN2, NECTIN3, NEMP1, NES, NFATC2, NFE2L1, NFE2L2, NFE2L3, NHSL1, NID1, NINL, NOMO1, NONO, NOP53, NPLOC4, NPM1, NR2F6, NRIP1, NSD2, NT5DC2, NUFIP2, OBSL1, ONECUT1, ONECUT2, OPLAH, OSBP, OTUB1, OXER1, PABIR2, PACS1, PACSIN2, PAFAH1B2, PALS2, PAQR9, PARD3, PBX2, PC, PCBP2, PCED1A, PCSK6, PCSK9, PCYT2, PDIA5, PDLIM7, PDXK, PDZD8, PFKL, PGAP6, PHC2, PHETA1, PHLPP1, PHPT1, PICALM, PIEZO1, PITPNM1, PKD1, PKM, PKN3, PLD1, PLD3, PLEC, PLEKHA1, PLEKHA6, PLEKHA7, PLEKHG2, PLOD3, PLTP, PLXNA1, PLXNA3, PLXNB1, PLXNB2, PLXND1, POGZ, POLG, POLR2E, POLR2H, POLR3H, POLRMT, POM121, POR, POU2AF3, PPP1R12C, PPP1R16A, PPP1R2, PPP4R3A, PPP5C, PPP6R1, PPP6R2, PRDM16, PRKAA1, PRKCSH, PRKD2, PRKDC, PRMT2IP, PROSER1, PROX1, PRRC2A, PRRC2B, PRTFDC1, PSMA7, PTBP1, PTMS, PTOV1, PTPRF, PVR, PYCR1, QPRT, QSOX2, RAB3D, RAB40C, RABL6, RAI1, RANGAP1, RAP1A, RAP2B, RAPGEF1, RASSF3, RBCK1, RBM3, RBPMS, RCC2, RDH10, RERE, REXO1, RHBDD3, RHBDF1, RHOF, RIPK4, RNF187, RNF38, RNF44, ROCK1, RPE, RPL10, RPLP0, RPLP2, RPN1, RPS11, RPS4X, RPS6KA3, RPTOR, RRBP1, RREB1, RTKN, RTN4RL1, RUSF1, RXRA, SACK1G, SACK1H, SAMM50, SARAF, SBF1, SCAF1, SCAF4, SCAF8, SCAMP3, SCAMP4, SCARB1, SCRIB, SDC1, SDC3, SEC61A1, SEL1L3, SELENON, SELENOO, SEMA6B, SEPHS2, SEPTIN9, SERINC1, SERINC2, SERPINA5, SERPINE2, SF1, SGTA, SH3GL1, SH3PXD2A, SH3TC1, SHANK2, SHANK3, SHC1, SHC2, SHMT2, SHROOM1, SIGMAR1, SIN3B, SIPA1L3, SKI, SLC12A7, SLC15A4, SLC17A9, SLC18B1, SLC1A5, SLC22A23, SLC25A42, SLC26A1, SLC26A6, SLC29A1, SLC29A2, SLC2A4RG, SLC2A6, SLC35B2, SLC35H1, SLC38A1, SLC38A10, SLC38A2, SLC38A3, SLC39A10, SLC39A14, SLC43A1, SLC46A1, SLC4A2, SLC75A1, SLC7A10, SLC7A5, SMAD5, SMAD6, SMAD7, SMO, SMTN, SNAPC4, SND1, SNRPB, SORCS2, SOX9, SPACA6, SPC24, SPG7, SPON2, SPPL2B, SPTAN1, SPTBN1, SPTBN2, SQLE, SQSTM1, SREBF1, SREBF2, SRRM2, SRSF11, SSBP3, SSBP4, SSH3, SSU72, ST3GAL2, STAU1, STK11, STK25, STK32C, STRN3, STRN4, STX10, SUN1, SUPT20H, SYNJ2, SYT7, TACC3, TAGLN2, TALDO1, TAPBP, TARS1, TBC1D16, TBC1D9, TBCD, TCF25, TCF3, TCIRG1, TEAD2, TENT4A, TFE3, TGFBR2, TGOLN2, THBS1, TIAL1, TICRR, TIMM44, TJAP1, TLE5, TLN1, TLNRD1, TMED5, TMEM127, TMEM175, TMEM176B, TMEM184B, TMEM259, TMEM9, TNFRSF10D, TNFRSF12A, TNFRSF21, TNPO2, TNRC18, TOB2, TOLLIP, TOP3B, TOR4A, TPM2, TPM4, TRAPPC6A, TRIM65, TRIM71, TRMT2A, TRNP1, TSHZ2, TSKU, TTF2, TUBGCP2, TUBGCP6, TUG1, TXNRD2, TYK2, UBA3, UBALD1, UBN2, UBR4, UBR5, UCKL1, ULK1, UNKL, UPF1, UQCC1, USP19, USP22, VASP, VAT1, VAV2, VCP, VEGFA, VWCE, WDR13, WDR26, WDR33, WDR4, WDR6, WNK1, WNK2, WSB1, XAB2, ZBTB46, ZBTB7A, ZBTB7B, ZC3H7B, ZCCHC14, ZFTA, ZFX, ZIC1, ZMIZ1, ZNF516, ZNF519, ZNF598, ZNF787, ZNF865, ZYX
